Paper: PMC7885066
Gene lists read by software from the paper's tables and supplementary files (Rummagene). Names were converted to human gene symbols, whatever the organism studied; row order is not kept.

Column: etm-21-04-09746.nxml--Genes
Caption: 95˚C for 15 sec. The target genes were quantified via the 2-ΔΔCq method (27). **Table I**  Primer sequences used in the qPCR analysisVEGFVEGFR1VEGFR2HIF-1αCOX-2Ang-1Ang-2GAPDH
Genes (5): PTGS2 VEGFA GAPDH KDR FLT1
